Paper: PMC7017630 (part 3 of 13)
Source: Rummagene, which extracts columns of genes from supplementary tables. Genes are given as human symbols even where the study used another organism, and not in the table's order.

Column: 12915_2020_743_MOESM12_ESM.xlsx-Quail_Ileum_3_LPvHP-gene
Caption: in quail, we examined pathway and GO term enrichment of DEGs (see Additional file **12**)  List of differentially expressed genes, FDR < 0.05 and fold change > 1.6 in infection study
Genes (191): AADAC ABCB5 ABHD12 ABHD3 ABHD6 ACOT12 ADAMTS1 ADAMTS8 ADAMTSL2 AGPAT3 AKAP7 AKR1D1 ALDH8A1 ALDOC ANKRD7 ANXA1 ANXA2 APOA4 AQP8 ARHGEF39 ARID5A ARRDC1 ATP10D ATP12A ATP2B2 ATP6V0D2 B3GNT7 B4GALT1 B4GALT6 BLOC1S3 BMAL1 BMP3 C3 CALB1 CAMKK2 CARHSP1 CAST CCDC3 CCN1 CCN2 CD79B CD99 CDKN1A CDO1 CHRDL2 CIART CMAS CMPK2 CNN1 CNNM2 COL17A1 COL6A1 COL6A2 COL6A6 CREB3 CRISPLD2 CSF3R DDX60 DECR2 DNAJB5 EDA2R EEIG2 EIF2AK2 EMP1 ENDOD1 F8 FAM13A FGF3 FGFBP1 FGFR2 FKBP5 FOXI1 GAB2 GADD45B GLIPR2 GLRX GMIP GNE GRIN3B HELZ2 HEY2 HIGD1A HMOX2 HPX HSPB1 IFT46 IL20RA IL33R INHBA ITGB3 ITGB6 ITM2C JTB JUND KLF2 KLF4 KLF6 LAPTM4B LGR5 LIPA LOX LPAR5 LRRC14 LURAP1L MADCAM1 MAL MARCKSL1 MECOM MLXIPL MOV10 MUC13 MYOCD MYRF NFKBIA NIBAN2 NOXA1 NR1D2 NRXN3 OVCH2 P2RX7 PDE9A PDZK1IP1 PFKFB3 PIWIL2 PLIN2 POSTN POU2AF1 PPARD PPIF PPL PRNP RAD9B RBPMS RCAN1 RFLNB RFT1 RGS1 RHOB RHOC RIMS1 RNF223 RNH1 RSAD2 RUSC2 S100A10 S100A11 S100B SAMHD1 SCNN1A SERINC2 SERPING1 SFI1 SLC16A9 SLC26A3 SLC34A2 SLC37A2 SLC6A8 SLC9A3 SLCO2B1 SMAD3 SNTB1 SNX10 SNX2 SOCS1 SPIC SPP1 ST8SIA6 STK38L STOM TFCP2L1 TGM2 THY1 TM4SF4 TMED3 TMEM125 TMEM164 TNC TNFAIP2 TNFRSF6B TNS4 TPPP3 TRAFD1 TRANK1 TTPA TXNL1 UGCG USP18 VGLL3 VIM ZC3H12D ZFAND5

Column: 12915_2020_743_MOESM12_ESM.xlsx-Quail_Ileum_3_LPvHP-chicken_ortholog
Caption: in quail, we examined pathway and GO term enrichment of DEGs (see Additional file **12**)  List of differentially expressed genes, FDR < 0.05 and fold change > 1.6 in infection study
Genes (214): AADACL2 ABHD12 ABHD3 ABHD6 ACOT12 ADAMTS1 ADAMTS8 ADAMTSL2 AGPAT3 AKAP7 AKR1D1 ALDH8A1 ALDOC ANKRD26 ANXA1 ANXA2 APOA4 AQP8 ARHGEF39 ARID5A ARRDC1 ATP10D ATP12A ATP2B2 ATP6V0D2 B3GNT7 B4GALT1 B4GALT6 BMAL1 BMP3 C3 CALB1 CAMKK2 CARHSP1 CAST CCDC3 CCN1 CCN2 CD274 CD79B CD99 CDKN1A CDO1 CHRDL2 CIART CMAS CMPK2 CNN1 CNNM2 COL17A1 COL6A1 COL6A2 COL6A6 CREB3 CRISPLD2 CSF3R CYP2W1 CYP4V2 DDX60 DECR2 DNAJB5 DSG4 EDA2R EEIG2 EIF2AK2 EMP1 ENDOD1 EPB42 F8 FABP4 FAM13A FGF3 FGFBP1 FGFR2 FKBP5 FN3KRP FOXI1 GAB2 GLIPR2 GLRX GMIP GNE GPRC5A GRIN3B HELZ2 HEY2 HMOX2 HPX HSPB1 IFI27L2 IFI6 IFIT5 IFT46 IL20RA IL33R INHBA ITGB6 ITM2C JTB KCNK5 KLF2 KLF4 KLF6 LAPTM4B LCN15 LDHA LGR5 LIPA LOX LPAR5 LRRC14 LURAP1L LY6E MADCAM1 MAL MARCKSL1 MECOM MLXIPL MMP7 MOV10 MUC13 MX1 MYOCD NFKBIA NIBAN2 NOXA1 NR1D2 NRXN3 NUDT1 OASL OVCH2 P2RX7 PARP12 PDE9A PDZK1IP1 PFKFB3 PLAC8L1 PLIN2 POSTN POU2AF1 PPARD PPIF PPL PRNP PRODH PTCHD3 RAD9B RARRES1 RBPMS RCAN1 RFLNB RGS1 RHOB RHOC RIMS1 RNF223 RNH1 RSAD2 RUSC2 S100A10 S100A11 S100A6 S100A9 S100B SAMD9L SAMHD1 SCNN1A SELP SERINC2 SERPING1 SFI1 SLC16A13 SLC16A9 SLC26A3 SLC34A2 SLC36A1 SLC37A2 SLC6A8 SLC9A3 SLCO2B1 SMAD3 SNTB1 SNX10 SNX2 SOCS1 SPIC SPP1 ST8SIA6 STK38L STOM TFCP2L1 TGM2 THY1 TM4SF4 TMED3 TMEM125 TMEM164 TNC TNFAIP2 TNFRSF6B TNS4 TPPP3 TRAFD1 TRANK1 TTPA TXNL1 UBE2L6 UGCG UGT2A1 USP18 VGLL3 VIM ZC3H12D ZFAND5

Column: 12915_2020_743_MOESM12_ESM.xlsx-Quail_Ileum_3_LPvHP-duck_ortholog
Caption: in quail, we examined pathway and GO term enrichment of DEGs (see Additional file **12**)  List of differentially expressed genes, FDR < 0.05 and fold change > 1.6 in infection study
Genes (176): AADAC ABCB5 ABHD12 ABHD3 ABHD6 ACOT12 ADAMTS1 ADAMTS8 ADAMTSL2 AGPAT3 AKR1D1 ALDH8A1 ALDOC ANXA1 ANXA2 APOA4 AQP8 ARHGEF39 ARRDC1 ATP10D ATP12A ATP2B2 ATP6V0D2 B3GNT7 B4GALT1 B4GALT6 BMAL1 BMP3 C3 CALB1 CAMKK2 CARHSP1 CAST CCDC3 CCN1 CCN2 CD274 CD79B CD99 CDKN1A CDO1 CHRDL2 CMAS CMPK2 COL17A1 COL6A1 COL6A2 COL6A6 CRISPLD2 CSF3R DDX60 DECR2 EDA2R EEIG2 EIF2AK2 EMP1 ENDOD1 EPB42 ETV7 F8 FAM13A FGF3 FGFBP1 FGFR2 FKBP5 FN3KRP FOXI1 GAB2 GADD45B GLIPR2 GMIP GNE GRIN3B HELZ2 HEY2 HMOX2 HPX IFT46 IL20RA IL33R INHBA ITGB3 ITGB6 ITM2C KCNK5 KLF2 KLF6 LAPTM4B LGR5 LIPA LOX LURAP1L MAL MARCKSL1 MECOM MLXIPL MMP7 MOV10 MUC13 MYOCD MYRF NFKBIA NIBAN2 NOXA1 NR1D2 NRXN3 OVCH2 P2RX7 PDE9A PFKFB3 PIWIL2 PLAC8 PLIN2 POSTN POU2AF1 PPARD PPIF PPL PRNP RAD9B RARRES1 RCAN1 RFLNB RFT1 RGS1 RHOB RHOC RIMS1 RNF223 RNH1 RSAD2 RUSC2 S100A10 S100A11 S100B SAMHD1 SCNN1A SELP SERINC2 SFI1 SLC16A9 SLC26A3 SLC34A2 SLC37A2 SLC9A3 SLCO2B1 SMAD3 SNX10 SNX2 SOCS1 SPIC SPP1 ST8SIA6 STK38L STOM TFCP2L1 TGM2 THY1 TM4SF4 TMED3 TMEM125 TMEM164 TNC TNFAIP2 TNFRSF6B TNS4 TPPP3 TRANK1 TTPA TXNL1 UGCG USP18 VGLL3 VIM ZC3H12D ZFAND5

Column: 12915_2020_743_MOESM12_ESM.xlsx-Quail_Lung_1_ConvLP-gene
Caption: in quail, we examined pathway and GO term enrichment of DEGs (see Additional file **12**)  List of differentially expressed genes, FDR < 0.05 and fold change > 1.6 in infection study
Genes (1268): AAK1 ABCB11 ABCC9 ABI3BP ABL1 ABL2 ABRACL ACAP3 ACE ACKR4 ACKR5 ACOD1 ACTA1 ACTA2 ACTN2 ACVR1B ACVRL1 ADAM12 ADAM9 ADAMTS10 ADAMTS14 ADAMTS17 ADAMTS2 ADAMTS9 ADAR ADCY5 ADCY8 ADCYAP1R1 ADGRA1 ADGRA2 ADGRF5 ADGRG1 ADGRL2 ADGRL3 ADGRL4 ADIPOQ ADORA2A AFAP1L1 AFAP1L2 AFF2 AGAP1 AGRN AGT AGTR2 AHCY AHDC1 AHR AKAP12 AKR1D1 AKT3 ALB ALDH1A2 ALDOB ALG2 ALOX5 ALOX5AP ALPK3 AMIGO2 AMPH ANGPT1 ANGPT2 ANGPT4 ANK2 ANKH ANKRD1 ANKRD13B ANKRD50 ANKS1A ANO8 ANTXR1 ANTXR2 ANTXRL ANXA1 ANXA6 AP1S3 AP4M1 APAF1 APBB2 APCDD1 APCDD1L APELA APLNR APOA1 APOA4 APOB APOH AQP9 AR ARAP3 ARHGAP15 ARHGAP18 ARHGAP22 ARHGAP23 ARHGAP26 ARHGAP28 ARHGAP31 ARHGAP40 ARHGAP42 ARHGEF10 ARHGEF11 ARHGEF12 ARHGEF17 ARHGEF26 ARHGEF28 ARHGEF6 ARHGEF7 ARHGEF9 ARK2C ARL15 ARL5B ARNT2 ARPC1B ASAH1 ASAP1 ASAP2 ASCL2 ASIC1 ASPM ASXL3 ATIC ATN1 ATP10B ATP13A4 ATP1A1 ATP2B2 ATP5F1E ATP5ME ATP6V0D2 ATP6V1G3 ATP8B1 ATXN1 AUTS2 AVPR1A AXIN2 AZIN2 B3GNT7 B4GALNT4 BAHCC1 BAIAP2L1 BATF3 BCAR1 BCL2A1 BCL2L10 BCL2L14 BCL9L BGLAP BICD1 BIN1 BIRC2 BLMH BLNK BMP10 BMP2 BMP5 BMPR2 BPI BRI3 BTBD8 BTF3 C1QA C1QB C1QC C1QTNF5 C1QTNF6 C1QTNF8 C1R C1S C2CD2 C3 C5 CA4 CA8 CACNA1C CACNA1S CACNA2D1 CACNA2D2 CALCOCO2 CALD1 CAMK1D CAMK4 CAMKK1 CAP2 CASKIN2 CASQ2 CASZ1 CAV1 CAVIN1 CBX2 CBX6 CCBE1 CCDC102A CCDC141 CCDC28A CCDC80 CCL19 CCM2L CCND1 CCR4 CCSER2 CD34 CD44 CD74 CD86 CD93 CDC42BPA CDC42EP1 CDC42SE2 CDH11 CDH13 CDH5 CDK14 CDK6 CDKN1A CDON CDR2L CEBPB CEBPD CEMIP CETN3 CFAP52 CFD CFH CFI CFL2 CH25H CHAC1 CHCHD10 CHD7 CHST1 CHST13 CHST15 CHST3 CIDEA CILP CITED4 CKAP4 CKS2 CLDN1 CLDN5 CLEC14A CLEC3B CLIC4 CLIP2 CLMN CLMP CMPK2 CMTR1 CMYA5 CNDP1 CNTN4 COBLL1 COCH COL12A1 COL14A1 COL1A1 COL1A2 COL21A1 COL26A1 COL28A1 COL2A1 COL3A1 COL4A1 COL4A2 COL5A1 COL5A2 COL6A1 COL6A2 COL6A3 COL8A1 COLEC10 COLEC11 COLEC12 CORO2B COXFA4L2 CP CPAMD8 CPB2 CPN2 CPXM1 CPXM2 CRACDL CREBRF CRHR2 CRISPLD1 CSF1R CSF3R CSPG4 CSRP2 CTBP2 CTNNA2 CTNND1 CTSC CTSS CUX1 CXCL12 CXCR4 CYRIB CYSTM1 CYTIP DAAM2 DAB2IP DACH1 DACH2 DAG1 DAPP1 DBN1 DCBLD1 DCHS1 DCLK2 DCSTAMP DDR2 DDX60 DENND2A DENND5B DES DHX58 DISP1 DISP3 DKK1 DKK2 DLC1 DLK1 DLL1 DLL4 DNAAF11 DNAH5 DNAJB9 DNMT3A DOCK1 DOCK7 DOCK8 DOCK9 DOK4 DPY19L1 DSCAM DST DTX3L DUSP8 DYNC1I1 DYNLT1 DYSF EBF1 ECM1 ECSCR EDA EDAR EDF1 EDN2 EDNRA EDNRB EEF1A2 EEF1B2 EFNB1 EFNB2 EGFL7 EGFLAM EHD2 EHF EIF1 EIF2AK2 EIF2S3 EIF3E EIF3M EIF4E3 ELK3 ELN EMB EMCN ENG ENO3 ENPEP ENPP2 EOGT EPCAM EPHB1 EPHB4 EPSTI1 ERAP1 ERC1 ERG ESAM ESD ESM1 ETNPPL ETS1 ETS2 ETV7 EXOC3L4 EXOC6B EXTL3 F5 FAM110B FAM168A FAM171A1 FAM78A FARP2 FAT1 FAT2 FAT4 FBLN2 FBLN5 FBLN7 FBN1 FBN2 FBN3 FBXL7 FERMT2 FGB FGD5 FGD6 FGFBP1 FGFRL1 FGG FGL2 FGR FHL5 FHOD1 FHOD3 FJX1 FKBP10 FKBP5 FLOT2 FLRT2 FLT4 FMOD FN1 FNDC1 FNDC3B FOXF1 FOXF2 FOXS1 FREM1 FRMD4A FRY FSCN1 FSTL1 FTCD FUT8 FXYD6 FYB1 FZD4 FZD7 GABARAP GABRP GAK GALNT10 GALNT17 GATA3 GC GCNA GCNT1 GDF10 GDF11 GDF7 GDPD1 GEM GFRA4 GGH GGT5 GJA1 GJA4 GJA5 GJC1 GJC2 GLDC GLI3 GLIPR2 GLRX GNG10 GNMT GPC1 GPC4 GPM6B GPR132 GPR137C GPR50 GPR63 GPR85 GPRIN2 GPX1 GRAP GRK5 GSDMA GSDME GSG1L GTF2H5 GUCY1A1 GUCY1A2 GUCY1B1 GYPC H6PD HAAO HAS2 HAX1 HCLS1 HDAC7 HEG1 HELZ2 HEYL HGFAC HHATL HHEX HHIP HHIPL2 HHLA2 HIC1 HINT1 HINT2 HLX HMCN1 HMGCR HMGN1 HMOX1 HOPX HOXB7 HOXB8 HPD HPX HRG HSPA12A HSPB1 HSPB9 HSPE1 HSPG2 HTRA1 ID1 IFFO2 IFI30 IFI35 IFIH1 IGF1 IGFN1 IGLL1 IGSF10 IL11RA IL13RA1 IL16 IL17REL IL1R2 IL20RA IL22RA2 IL4I1 ILDR2 IMPG2 INAFM2 INPP4A IPCEF1 IQSEC3 IRAG1 IRF1 IRF7 IRF8 ISCA1 ISM1 ISYNA1 ITGA1 ITGA11 ITGA4 ITGA7 ITGA8 ITGB2 ITGB6 ITIH2 ITIH5 ITPKA ITPR1 JAG1 JAM2 JAM3 JCAD JCHAIN JPH2 JPH3 JUP KANK4 KCNAB1 KCNH2 KCNJ15 KCNS3 KCTD12 KCTD15 KDR KHDRBS3 KIAA1210 KIAA1217 KIAA1549 KIF13A KIF1B KIF26A KIF3C KIF7 KIRREL1 KIT KITLG KLF2 KLF9 KLHL31 KMO KMT2D KNG1 KYNU LAMA4 LAMA5 LAMB1 LAMC1 LAMC3 LAMTOR4 LANCL3 LAPTM4B LAPTM5 LARGE1 LBH LCAT LCP1 LCP2 LDB2 LDB3 LDLRAD4 LECT2 LFNG LGALS3 LHX6 LIMCH1 LIMS2 LINGO1 LIPA LIPG LIPI LITAF LMNB2 LMOD2 LMOD3 LMTK1 LOX LOXL1 LOXL3 LPAR4 LPP LRP1 LRP6 LRRC25 LRRC31 LRRC32 LRRC8A LRRC8C LRRC8D LSAMP LSMEM2 LTBP2 LUZP1 LY75 LY96 LYRM7 MAGI1 MAL MAML2 MAML3 MAMLD1 MAN1C1 MAN2A2 MAP1B MAP1S MAP2K6 MAPDA MAPK7 MAPK8IP3 MAPKBP1 MAPT MARCHF1 MARCKSL1 MARCO MASP2 MAT1A MATN4 MAVS MB MBIP MBOAT2 MCAM MCF2L MCOLN2 MECR MEF2A MEF2C MEF2D MEGF10 MEGF6 MEOX2 MEX3B MFAP2 MFGE8 MGP MGST1 MID1IP1 MID2 MKI67 MLKL MLLT1 MLLT6 MLX MMP11 MMP15 MMP2 MMP28 MMP9 MMRN2 MOV10 MPHOSPH6 MPLKIP MRC2 MRPL17 MRPL34 MRPL41 MRPL50 MRPL9 MRPS34 MS4A15 MSN MTCL1 MTCL2 MTHFD2 MTHFS MTMR12 MTMR2 MUC13 MXRA5 MYBPC1 MYCT1 MYD88 MYH10 MYH11 MYH15 MYH7B MYL2 MYL3 MYLK2 MYO10 MYO1B MYO1C MYO1F MYO9A MYOCD MYOM2 NAA20 NAMPT NANP NAV1 NBN NCF1 NCF4 NCKAP5 NCOR2 NDNF NDUFA6 NDUFV2 NDUFV3 NEB NECTIN1 NECTIN3 NEK10 NEMP2 NEO1 NES NETO2 NEURL1B NFASC NFIL3 NFKBIA NFKBIE NHERF1 NIBAN1 NID1 NID2 NKAIN4 NKD1 NKX2-6 NKX3-1 NLRC3 NMI NOP53 NOS3 NOTCH1 NOTCH2 NOVA1 NOX4 NPR1 NR4A1 NR4A3 NRARP NRIP3 NRK NRP1 NRP2 NRROS NRXN1 NSMF NT5C3A NT5C3B NTN4 OARD1 OAZ1 OGFR OLFML2B ORM2 OSBPL6 OTUD1 P2RX7 PAG1 PALD1 PALM PAMR1 PARD3 PARVB PARVG PATL2 PATZ1 PCDH1 PCDH12 PCDH18 PCDH19 PCP4L1 PCSK2 PDCD10 PDCD6 PDE1A PDE1C PDE3A PDE4B PDE4C PDE5A PDGFB PDGFD PDGFRA PDGFRB PDS5B PDZRN3 PEAK1 PELI1 PFDN4 PFKM PGBD5 PGM1 PHACTR4 PHEX PHF11 PHGDH PHLDA1 PHLDB1 PICALM PIGA PIK3C2B PIK3R5 PIM1 PIM3 PIN4 PITPNM2 PKD1 PKN3 PLA1A PLA2G15 PLCB1 PLCG1 PLCG2 PLEK PLEKHA1 PLEKHA5 PLEKHG1 PLEKHH2 PLG PLIN1 PLOD1 PLXNA1 PLXNB1 PLXNC1 PLXND1 PMEPA1 PODXL POLK POLR2D POMP POPDC1 POSTN PPDPF PPM1F PPOX PPP1R12B PPP1R17 PPP1R9A PPP2R2B PPP2R3A PRAM1 PRDX1 PRELID1 PRELP PREX2 PRICKLE1 PRKAR1B PRKAR2B PRKCE PRKG1 PROKR1 PROZ PRPS2 PRR5 PRRG1 PRXL2C PSPH PSTPIP2 PTCHD1 PTDSS2 PTGR1 PTN PTP4A3 PTPN6 PTPRB PTPRC PTPRD PTPRG PTPRM PTPRN2 PTPRS PTPRU PWWP2B PXDN PXK RAB20 RAB30 RAB32 RAI14 RALGDS RAMP2 RAPGEF6 RAPH1 RASAL2 RASGRP3 RASSF2 RASSF5 RASSF8 RBM41 RBP4 RCN1 REPS2 RFESD RFLNB RFT1 RFTN2 RGCC RGL1 RGS1 RGS12 RGS18 RGS4 RGS5 RHCE RHOBTB1 RHOJ RICTOR RIMKLB RIMS1 RNF144A RNF150 RNF152 RNF207 RNF7 ROBO4 ROCK2 ROPN1L ROR2 ROS1 RP1 RP9 RPH3AL RPL10 RPL11 RPL12 RPL14 RPL22 RPL22L1 RPL23 RPL23A RPL27 RPL27A RPL29 RPL31 RPL32 RPL34 RPL35 RPL37 RPL37A RPL38 RPLP1 RPLP2 RPS14 RPS15A RPS17 RPS20 RPS21 RPS23 RPS24 RPS25 RPS26 RPS27 RPS27A RPS28 RPS29 RPS7 RSAD2 RTN4R RTN4RL1 RUNDC3A RUSC2 S1PR1 S1PR2 SACK1B SALL2 SAMD11 SAMD4A SAMHD1 SAMSN1 SARAF SASH1 SAT1 SCAMP4 SCARA3 SCARF1 SCEL SCIN SDC3 SDK1 SDK2 SEC61B SEC61G SEMA3F SEMA3G SEMA4C SEMA6C SEMA7A SEPTIN11 SEPTIN5 SERINC5 SERPINB5 SERPINC1 SERPINF2 SERPING1 SERPINH1 SERPINI1 SERTAD2 SESN3 SFMBT1 SFMBT2 SFTPB SFTPD SGCB SGCD SGCE SGCG SH2D3C SH3BP4 SH3GL1 SH3PXD2A SH3RF3 SHANK3 SHE SHROOM4 SIK1 SIPA1L1 SKI SLBP SLC12A7 SLC16A2 SLC25A38 SLC25A4 SLC26A2 SLC2A3 SLC2A6 SLC30A10 SLC38A4 SLC39A8 SLC43A3 SLC46A2 SLC4A11 SLCO2B1 SLCO3A1 SLCO4C1 SLIT1 SLIT2 SLIT3 SLN SMAD6 SMARCA4 SMARCD3 SMIM20 SMO SMS SMTNL2 SMYD1 SNAI1 SNAI2 SNED1 SNRK SNX10 SOCS1 SOCS3 SOD1 SORBS1 SOX13 SOX17 SOX18 SOX7 SPARC SPEG SPI1 SPP2 SPRED2 SPRY3 SPRY4 SRGAP1 SRGN SRL SSH1 SSR3 SSTR1 ST3GAL2 ST8SIA1 STAC STARD8 STARD9 STAT1 STAT2 STEAP3 STEAP4 STOM SVEP1 SVIL SYK SYNJ2BP SYNPO2L SYTL3 SYTL4 TACC1 TAGAP TAGLN TANC2 TAP1 TAP2 TAPBP TAT TBX2 TBX3 TBX4 TBX5 TCF15 TCF3 TCF7 TDRP TEAD4 TEK TENM4 TENT5A TET2 TET3 TF TFEC TFPI TFRC TGFB2 TGFB3 TGFBR2 TGM4 THSD1 TIMP4 TLE3 TLR3 TLR4 TLR7 TMEM100 TMEM123 TMEM167A TMEM200B TMEM204 TMEM45A TMEM47 TMPRSS6 TNC TNFRSF4 TNIP3 TNNC1 TNNC2 TNNT3 TNRC18 TNS1 TOM1L1 TOMM5 TOMM6 TONSL TOP2A TPCN1 TPD52L1 TRABD2B TRAM2 TRANK1 TRDN TRIL TRIM25 TRPA1 TRPC6 TRPM5 TSC22D3 TSHZ1 TSPAN1 TSPAN18 TSPAN4 TSPAN6 TTC28 TTYH3 TUBB TUT4 TXN TXNL1 TYRO3 UACA UBA52 UBXN11 ULK2 UNC13C UNC5B UPB1 UPP2 USHBP1 USP13 USP18 USP53 USP54 UXS1 VASH2 VAT1L VAV3 VCAM1 VCAN VSIG4 VTN VWA8 WDR86 WNK2 WSCD1 WSCD2 XDH ZBBX ZBTB12 ZBTB16 ZBTB37 ZBTB47 ZC3H12D ZCCHC14 ZCCHC24 ZDHHC8 ZFPM2 ZFYVE9 ZNF362 ZNF366 ZNF423 ZNF462 ZNF521 ZNF593 ZNF618 ZNRF1 ZP1 ZSWIM5

Column: 12915_2020_743_MOESM12_ESM.xlsx-Quail_Lung_1_ConvLP-chicken_ortholog
Caption: in quail, we examined pathway and GO term enrichment of DEGs (see Additional file **12**)  List of differentially expressed genes, FDR < 0.05 and fold change > 1.6 in infection study
Genes (1312): AAK1 ABCB1 ABCB11 ABCC9 ABI3BP ABL1 ABL2 ABRACL ACAP3 ACE ACKR4 ACKR5 ACOD1 ACTA1 ACTA2 ACTBL2 ACTN2 ACVR1B ACVRL1 ADAM12 ADAM9 ADAMTS14 ADAMTS17 ADAMTS2 ADAMTS9 ADAR ADCY5 ADCY8 ADCYAP1R1 ADGRA1 ADGRA2 ADGRF5 ADGRG1 ADGRL2 ADGRL3 ADGRL4 ADH1C ADIPOQ ADORA2A AFAP1L1 AFAP1L2 AFF2 AGAP1 AGRN AGT AGTR2 AHCY AHDC1 AHR AKAP12 AKR1B10 AKR1D1 AKT3 ALB ALDH1A2 ALDOB ALG2 ALOX5 ALOX5AP ALPK3 AMIGO2 AMPH ANG ANGPT1 ANGPT2 ANGPT4 ANK2 ANKH ANKRD1 ANKRD13B ANKRD50 ANKS1A ANO8 ANTXR1 ANTXR2 ANTXRL ANXA1 ANXA6 AP1S3 APAF1 APBB2 APCDD1 APCDD1L APELA APLNR APOA1 APOA4 APOB APOH AQP3 AQP9 AR ARAP3 ARHGAP15 ARHGAP18 ARHGAP22 ARHGAP26 ARHGAP28 ARHGAP36 ARHGAP39 ARHGAP40 ARHGAP42 ARHGEF10 ARHGEF11 ARHGEF12 ARHGEF17 ARHGEF26 ARHGEF6 ARHGEF7 ARHGEF9 ARK2C ARL15 ARL5B ARNT2 ARPC1B ASAH1 ASAP1 ASAP2 ASAP3 ASIC1 ASPM ASXL3 ATIC ATN1 ATP10B ATP13A4 ATP1A1 ATP1A2 ATP2B2 ATP5F1E ATP5ME ATP5MJ ATP6V0D2 ATP6V1G3 ATP8B1 ATXN1 AUTS2 AVPR1A AXIN2 AZIN2 B3GNT7 B4GALNT4 BAHCC1 BAIAP2L1 BATF3 BCAR1 BCL2A1 BCL2L10 BCL2L14 BCL9L BHLHA15 BHMT BICD1 BIN1 BIRC2 BLMH BLNK BMP10 BMP2 BMP5 BMPR2 BPI BTBD8 BTF3 C1QA C1QB C1QC C1QTNF5 C1QTNF6 C1QTNF8 C1R C1S C2CD2 C3 C3AR1 C5 C9orf152 CA3 CA4 CA8 CACNA1C CACNA1S CACNA2D1 CACNA2D2 CALCOCO2 CALD1 CAMK1D CAMK4 CAMKK1 CAP2 CASKIN2 CASQ2 CASZ1 CAV1 CAVIN1 CBX6 CCBE1 CCDC102A CCDC141 CCDC28A CCDC80 CCL19 CCM2L CCND1 CCR2 CCR4 CCSER2 CD200 CD274 CD300A CD34 CD44 CD48 CD74 CD86 CD93 CDC42BPA CDC42EP1 CDC42SE2 CDH11 CDH13 CDH5 CDK14 CDK6 CDKN1A CDON CDR2L CEBPB CEBPD CEMIP CETN3 CFAP52 CFD CFI CFL2 CH25H CHAC1 CHCHD10 CHD7 CHST1 CHST13 CHST15 CHST3 CIDEA CILP CIMIP5 CITED4 CKAP4 CKS2 CLDN1 CLDN5 CLEC3B CLIC4 CLIP2 CLMN CLMP CMPK2 CMTR1 CMYA5 CNDP1 CNTN4 COBLL1 COCH COL12A1 COL14A1 COL1A1 COL1A2 COL21A1 COL26A1 COL28A1 COL2A1 COL3A1 COL4A1 COL4A2 COL5A1 COL5A2 COL6A1 COL6A2 COL6A3 COL8A1 COLEC10 COLEC11 COLEC12 CORO2B COX17 COX19 COX7A2 COX7C CP CPAMD8 CPB2 CPN2 CPXM2 CRACDL CREBRF CRHR2 CRIP1 CRISPLD1 CSF2RB CSF3R CSPG4 CSRP2 CSTB CTBP2 CTNNA2 CTNND1 CTSC CTSS CUX1 CXCL12 CXCR1 CXCR4 CYBB CYP1B1 CYP2C8 CYP3A7 CYSTM1 CYTIP DAAM2 DAB2IP DACH1 DACH2 DAG1 DAPP1 DBN1 DCBLD1 DCHS1 DCLK2 DCSTAMP DDR2 DDX60 DENND2A DENND5B DES DHX58 DISP1 DISP3 DKK1 DKK2 DLC1 DLG2 DLK1 DLL1 DLL4 DMBT1 DNAAF11 DNAH5 DNAJB9 DNMT3A DOCK1 DOCK7 DOCK8 DOCK9 DOK4 DPY19L1 DSCAM DST DTX3L DUSP8 DYNC1I1 DYNLT1 DYSF EBF1 ECM1 ECSCR EDA EDAR EDF1 EDN2 EDNRA EDNRB EEF1A2 EEF1B2 EFNB1 EFNB2 EGFL7 EGFLAM EHF EIF1 EIF2AK2 EIF2S3B EIF3E EIF3M EIF4E3 ELK3 ELN EMB EMCN ENG ENPEP ENPP2 EOGT EPB42 EPCAM EPHB1 EPSTI1 ERAP1 ERC1 ERG ESAM ESD ESM1 ETNPPL ETS1 ETS2 ETV7 EXOC3L4 EXOC6B EXTL3 F13B F5 FABP4 FAM110B FAM168A FAM171A1 FAM78A FARP2 FAT1 FAT2 FAT4 FBLN2 FBLN5 FBLN7 FBN1 FBN2 FBN3 FBP1 FBXL7 FERMT2 FGB FGD5 FGD6 FGFBP1 FGFRL1 FGG FGL2 FHL5 FHOD1 FHOD3 FJX1 FKBP10 FKBP5 FLNC FLOT2 FLRT2 FLT4 FMOD FN1 FNDC1 FNDC3B FOXF1 FOXF2 FOXG1 FOXS1 FREM1 FRY FSCN1 FSTL1 FTCD FUT8 FXYD6 FYB1 FZD4 FZD7 GABARAP GABRP GAK GALNT10 GALNT17 GATA3 GC GCNA GCNT1 GDF10 GDF11 GDF7 GDPD1 GDPD5 GEM GFRA4 GGH GGT5 GIMAP1 GJA1 GJA4 GJA5 GJC1 GJC2 GLDC GLI3 GLIPR2 GLRX GNG10 GNMT GPC1 GPC4 GPM6B GPR132 GPR137C GPR183 GPR50 GPR63 GPR85 GPRIN2 GPX1 GRAP GRK5 GSDMA GSDME GSG1L GTF2H5 GUCY1A1 GUCY1A2 GUCY1B1 GYPC H1-0 H6PD HAAO HAS2 HAVCR1 HAX1 HCLS1 HDAC7 HEG1 HELZ2 HEYL HGFAC HHATL HHEX HHIP HHIPL2 HHLA2 HIC1 HINT1 HINT2 HLA-DMA HLA-DRA HLX HMCN1 HMGCR HMGN1 HMOX1 HOPX HOXB7 HOXB8 HPD HPX HRG HSPA12A HSPB1 HSPE1 HSPG2 HTRA1 ID1 IFFO2 IFI27L2 IFI30 IFI6 IFIH1 IFIT5 IGF1 IGFN1 IGLL1 IGSF10 IL13RA1 IL16 IL17REL IL1R2 IL20RA IL22RA2 IL4I1 ILDR2 IMPG2 INAFM2 INPP4A IPCEF1 IQSEC3 IRAG1 IRF1 IRF7 IRF8 ISCA1 ISLR ISM1 ISYNA1 ITGA1 ITGA11 ITGA4 ITGA7 ITGA8 ITGB2 ITGB6 ITIH2 ITIH5 ITPKA ITPKB ITPR1 JAG1 JAM2 JAM3 JCAD JCHAIN JPH2 JPH3 JUP KANK4 KCNAB1 KCNH2 KCNJ15 KCNK4 KCNS3 KCTD12 KCTD15 KDR KHDRBS3 KIAA1210 KIAA1217 KIAA1549 KIF13A KIF1B KIF26A KIF3C KIF7 KIRREL1 KIT KITLG KLF13 KLF2 KLF9 KLHL31 KMO KNG1 KYNU L3MBTL4 LAMA4 LAMA5 LAMB1 LAMB2 LAMC1 LAMC3 LAMTOR4 LANCL3 LAPTM4B LAPTM5 LARGE1 LBH LCAT LCN15 LCP1 LCP2 LDB2 LDB3 LDLRAD3 LDLRAD4 LECT2 LFNG LGALS3 LHX6 LIMCH1 LIMS2 LINGO1 LIPA LIPG LIPI LITAF LMNB2 LMOD2 LMOD3 LMTK1 LOX LOXL1 LOXL3 LPP LRP1 LRP6 LRRC25 LRRC31 LRRC32 LRRC8A LRRC8C LRRC8D LSAMP LSMEM2 LTBP2 LUZP1 LY75 LY96 LYG2 LYRM7 MAGI1 MAL MAML2 MAML3 MAMLD1 MAN1C1 MAN2A2 MAOA MAP1B MAP1S MAP2K6 MAPDA MAPK8IP3 MAPKBP1 MAPT MARCKSL1 MARCO MASP2 MAT1A MATN4 MAVS MB MBIP MBOAT2 MCAM MCC MCF2L MCOLN2 MECR MEF2A MEF2C MEF2D MEGF10 MEGF6 MEIS2 MEOX2 MEX3B MFAP2 MFGE8 MGP MGST1 MID1IP1 MID2 MKI67 MLKL MLLT1 MLLT6 MLX MMP11 MMP15 MMP2 MMP28 MMP9 MMRN2 MOV10 MPHOSPH6 MPLKIP MRC2 MRPL17 MRPL34 MRPL41 MRPL50 MRPL9 MRPS34 MS4A15 MSN MT3 MTCL1 MTCL2 MTHFD2 MTHFS MTMR12 MTMR2 MUC13 MX1 MXRA5 MYBPC1 MYCT1 MYD88 MYH10 MYH11 MYH15 MYH7B MYL2 MYL3 MYLK2 MYO1B MYO1C MYO1F MYO9A MYOCD MYOM2 NAA20 NAMPT NANP NAV1 NBN NCF1 NCF4 NCKAP5 NCOR2 NDNF NDUFA6 NDUFV2 NDUFV3 NECTIN3 NEK10 NEMP2 NEO1 NES NETO2 NEURL1B NFASC NFIL3 NFKBIA NFKBIE NHERF1 NIBAN1 NID1 NID2 NKAIN4 NKD1 NKX2-6 NKX3-1 NLRC3 NME4 NMI NOP53 NOS3 NOTCH1 NOTCH2 NOX4 NPPB NR4A1 NR4A3 NRARP NREP NRIP3 NRK NRP1 NRP2 NRROS NRXN1 NSMF NT5C3A NT5C3B NTN4 NUDT1 OARD1 OASL OAZ1 OGFR OLFML2B ONECUT3 ORM1 OSBPL6 OTUD1 P2RX7 PAG1 PALD1 PALM PAMR1 PARD3 PARP12 PARVB PARVG PATL2 PATZ1 PCDH1 PCDH12 PCDH18 PCDH19 PCP4L1 PCSK2 PDCD10 PDCD1LG2 PDCD6 PDE1A PDE1C PDE3A PDE4B PDE4C PDE4DIP PDE5A PDGFB PDGFD PDGFRA PDGFRB PDS5B PDZRN3 PEAK1 PELI1 PFDN4 PFKM PGBD5 PGM1 PHACTR4 PHEX PHF11 PHGDH PHLDA1 PHLDB1 PICALM PIGA PIK3C2B PIK3R5 PIM1 PIM3 PIN4 PINLYP PITPNM2 PKD1 PKN3 PLA1A PLA2G15 PLCB1 PLCG1 PLCG2 PLEK PLEKHA1 PLEKHA5 PLEKHG1 PLEKHH2 PLG PLIN1 PLOD1 PLXNA1 PLXNB1 PLXNC1 PLXND1 PMEPA1 PODXL POLK POLR2D POMP POPDC1 POSTN PPDPF PPM1F PPOX PPP1R17 PPP1R9A PPP2R2B PPP2R3A PRAM1 PRDX1 PRELID1 PRELP PREX2 PRICKLE1 PRKAR1B PRKAR2B PRKCE PRKG1 PROKR2 PROZ PRR5 PRRG1 PRXL2C PSPH PSTPIP2 PTCHD1 PTDSS2 PTGDS PTGR1 PTN PTP4A3 PTPN6 PTPRB PTPRC PTPRD PTPRG PTPRM PTPRN2 PTPRS PTPRU PWWP2B PXDN PXK RAB20 RAB30 RAB32 RAI14 RALGDS RAMP2 RAPH1 RASAL2 RASGRP3 RASSF2 RASSF5 RASSF8 RBM41 RCN1 REPS2 RFESD RFLNB RFTN2 RGCC RGL1 RGN RGS1 RGS12 RGS18 RGS4 RGS5 RHCE RHOBTB1 RHOJ RICTOR RIMKLB RIMS1 RNF144A RNF150 RNF152 RNF207 RNF7 ROBO4 ROCK2 ROPN1L ROR2 ROS1 RP9 RPH3AL RPL10L RPL11 RPL12 RPL14 RPL22 RPL22L1 RPL23 RPL23A RPL27 RPL27A RPL29 RPL31 RPL32 RPL34 RPL35 RPL37 RPL37A RPL38 RPLP1 RPLP2 RPS14 RPS15A RPS17 RPS20 RPS21 RPS23 RPS24 RPS25 RPS26 RPS27A RPS28 RPS29 RPS7 RSAD2 RTN4R RTN4RL1 RUNDC3A RUSC2 S100A6 S100A9 S1PR1 S1PR2 SACK1B SAMD11 SAMD4A SAMD9L SAMHD1 SAMSN1 SARAF SASH1 SAT1 SCAMP4 SCARA3 SCARF1 SCEL SCIN SDC3 SDK1 SDK2 SEC61B SEC61G SELP SEMA3F SEMA3G SEMA4C SEMA6D SEMA7A SERPINA9 SERPINB5 SERPINB6 SERPINC1 SERPINF2 SERPING1 SERPINH1 SERPINI1 SERTAD2 SESN3 SFMBT1 SFMBT2 SGCB SGCD SGCE SGCG SH2D3C SH3BP4 SH3GL1 SH3PXD2A SH3RF3 SHANK3 SHE SHROOM4 SIK1 SIPA1L1 SKI SLBP SLC12A7 SLC16A2 SLC25A38 SLC25A4 SLC26A2 SLC2A3 SLC2A6 SLC30A10 SLC38A4 SLC39A8 SLC46A2 SLC4A11 SLCO2B1 SLCO3A1 SLCO4C1 SLIT1 SLIT2 SLIT3 SLN SMAD6 SMARCD3 SMIM20 SMO SMS SMTNL2 SMYD1 SNAI1 SNAI2 SNED1 SNRK SNX10 SOCS1 SOCS3 SOD1 SORBS1 SOX13 SOX18 SPARC SPEF2 SPEG SPI1 SPINK5 SPP2 SPRED2 SPRY3 SPRY4 SRGAP1 SRGN SRL SSH1 SSR3 SSTR1 ST3GAL2 ST8SIA1 STAC STARD9 STAT1 STAT2 STEAP3 STEAP4 STMP1 STOM SULT1C3 SVEP1 SVIL SYK SYNE1 SYNPO2L SYTL3 SYTL4 TACC1 TAGAP TAGLN TANC2 TAP1 TAP2 TAPBP TARP TAT TBX2 TBX3 TBX4 TBX5 TCF15 TCF3 TCF7 TDRP TEAD4 TEK TENT5A TET2 TET3 TF TFEC TFPI TFRC TGFB2 TGFB3 TGFBR2 TGM3 TGM4 THSD1 TIMD4 TIMP4 TLE3 TLR3 TLR4 TLR7 TMEM100 TMEM123 TMEM167A TMEM200B TMEM204 TMEM45A TMEM47 TMPRSS6 TNC TNFRSF18 TNIP3 TNNC1 TNNC2 TNNT3 TNRC18 TNS1 TOM1L1 TOMM5 TOMM6 TOP2A TPCN1 TPD52L1 TRABD2B TRAM2 TRANK1 TRDN TREM2 TRIL TRIM25 TRPA1 TRPC6 TRPM5 TSC22D3 TSHZ1 TSPAN1 TSPAN18 TSPAN32 TSPAN4 TSPAN6 TTC28 TTYH3 TUT4 TXN TXNL1 TYRO3 UACA UBA52 UBE2L6 UBXN11 UGT1A1 ULK2 UNC13C UNC5B UPB1 UPP2 UQCR11 UQCRB USHBP1 USP13 USP18 USP53 USP54 UXS1 VASH2 VAT1L VAV3 VCAM1 VCAN VSIG4 VTN VWA8 WDR86 WNK2 WSCD1 WSCD2 XDH ZBBX ZBTB16 ZBTB37 ZBTB47 ZC3H12D ZC3HAV1 ZCCHC14 ZCCHC24 ZDHHC8 ZFPM2 ZFYVE9 ZNF362 ZNF366 ZNF423 ZNF521 ZNF593 ZNF618 ZNRF1 ZP1 ZP3 ZSWIM5

Column: 12915_2020_743_MOESM12_ESM.xlsx-Quail_Lung_1_ConvLP-duck_ortholog
Caption: in quail, we examined pathway and GO term enrichment of DEGs (see Additional file **12**)  List of differentially expressed genes, FDR < 0.05 and fold change > 1.6 in infection study
Genes (1066): A2M AAK1 ABCB11 ABCC9 ABL1 ABL2 ABRACL ACAP3 ACE ACKR4 ACKR5 ACOD1 ACTA1 ACTA2 ACTN2 ACVR1B ADAM12 ADAM9 ADAMTS17 ADAR ADCY5 ADCY8 ADCYAP1R1 ADGRA1 ADGRA2 ADGRF5 ADGRG1 ADGRL2 ADGRL3 ADGRL4 ADIPOQ ADORA2A AFAP1L1 AFAP1L2 AFF2 AGRN AGT AGTR2 AHCY AHDC1 AHR AKAP12 AKR1D1 AKT3 ALB ALDH1A2 ALDOB ALG2 ALOX5 ALOX5AP ALPK3 AMIGO2 AMPH ANGPT1 ANGPT2 ANK2 ANKH ANKRD1 ANKRD50 ANKS1A ANO8 ANTXR1 ANTXR2 ANTXRL ANXA1 ANXA6 AP1S3 APAF1 APBB2 APCDD1 APCDD1L APELA APOA4 APOB APOH AQP3 AQP9 AR ARAP3 ARHGAP15 ARHGAP18 ARHGAP22 ARHGAP28 ARHGAP36 ARHGAP40 ARHGAP42 ARHGEF10 ARHGEF11 ARHGEF12 ARHGEF17 ARHGEF26 ARHGEF28 ARHGEF6 ARHGEF9 ARL15 ARL5B ARNT2 ASAH1 ASAP1 ASAP2 ASPM ASXL3 ATIC ATN1 ATP10B ATP13A4 ATP2B2 ATP5F1E ATP6V0D2 ATP6V1G3 ATXN1 AUTS2 AXIN2 AZIN2 B3GNT7 B4GALNT4 BAIAP2L1 BATF3 BCAR1 BCL2A1 BCL2L14 BCL9L BGLAP BICD1 BIN1 BIRC2 BLMH BLNK BMP10 BMP2 BMP5 BMPR2 BRI3 BTBD8 C1QA C1QB C1QC C1QTNF5 C1QTNF6 C1R C1S C2CD2 C3 C3AR1 C5 CA4 CA8 CACNA1C CACNA1S CACNA2D1 CALCOCO2 CALD1 CAMK1D CAMK4 CAP2 CASKIN2 CASQ2 CASZ1 CAV1 CAVIN1 CCBE1 CCDC102A CCDC141 CCDC28A CCDC80 CCL19 CCND1 CCR4 CCSER2 CD274 CD34 CD44 CD74 CDC42BPA CDC42SE2 CDH11 CDH13 CDH5 CDK14 CDK6 CDKN1A CDON CDR2L CEMIP CETN3 CFAP52 CFI CFL2 CH25H CHAC1 CHD7 CHST1 CHST13 CHST15 CIDEA CILP CITED4 CKAP4 CKS2 CLDN1 CLDN5 CLEC3B CLIC4 CLIP2 CLMN CLMP CMPK2 CMTR1 CMYA5 CNTN4 COBLL1 COCH COL12A1 COL14A1 COL1A2 COL21A1 COL26A1 COL28A1 COL3A1 COL4A1 COL4A2 COL5A1 COL5A2 COL6A1 COL6A2 COL6A3 COL8A1 COLEC10 COLEC11 COLEC12 CORO2B CP CPAMD8 CPB2 CPXM2 CRACDL CREBRF CRHR2 CRISPLD1 CSF3R CSRP2 CSTB CTBP2 CTNND1 CTSC CTSS CUX1 CXCL12 CXCR4 CYSTM1 CYTIP DAAM2 DAB2IP DACH1 DACH2 DAPP1 DCBLD1 DCHS1 DCLK2 DCSTAMP DDR2 DDX60 DENND2A DENND5B DHX58 DISP1 DISP3 DKK1 DKK2 DLC1 DLG2 DLK1 DLL1 DLL4 DNAAF11 DNAH5 DNAJB9 DOCK1 DOCK7 DOCK8 DOCK9 DOK4 DPY19L1 DSCAM DST DUSP8 DYNC1I1 DYNLT1 DYSF ECSCR EDA EDAR EDF1 EDN2 EDNRA EDNRB EEF1A2 EEF1B2 EFNB1 EFNB2 EGFL7 EGFLAM EHF EIF2AK2 EIF2S3 EIF3E EIF3M EIF4E3 ELK3 ELN EMB EMCN ENG ENPEP ENPP2 EOGT EPB42 EPCAM EPHB1 EPSTI1 ERAP1 ERC1 ERG ESAM ESD ESM1 ETNPPL ETS1 ETS2 EXOC3L4 EXTL3 F13B F5 FAM110B FAM168A FAM171A1 FAM78A FARP2 FAT1 FAT2 FAT4 FBLN2 FBLN5 FBLN7 FBN1 FBN3 FBP1 FBXL7 FERMT2 FGB FGD5 FGD6 FGFBP1 FGFRL1 FGG FGL2 FHL5 FHOD3 FKBP10 FKBP5 FLOT2 FLRT2 FMOD FN1 FNDC1 FNDC3B FOXF1 FREM1 FRMD4A FRY FSCN1 FSTL1 FUT8 FYB1 FYN FZD4 FZD7 GABRP GAK GALNT10 GATA3 GC GCNA GCNT1 GDF10 GDPD1 GDPD5 GEM GFRA4 GGH GGT5 GJA1 GJA4 GJC1 GJC2 GLDC GLI3 GLIPR2 GPC1 GPC4 GPM6B GPR132 GPR137C GPR50 GPR63 GPR85 GPRIN2 GRAP GRK5 GSDMA GSDME GSG1L GTF2H5 GUCY1A1 GUCY1A2 GUCY1B1 GYPC H6PD HAAO HAS2 HAVCR2 HDAC7 HEG1 HELZ2 HEYL HGFAC HHATL HHEX HHIP HHIPL2 HIC1 HINT1 HMCN1 HMGCR HMGN1 HMOX1 HOPX HOXB7 HOXB8 HPD HPX HRG HSPA12A HSPG2 HTRA1 IFFO2 IFI30 IFIH1 IGF1 IGFN1 IGSF10 IL11RA IL13RA1 IL16 IL17REL IL1R2 IL20RA IL22RA2 IL4I1 ILDR2 IPCEF1 IQSEC3 IRAG1 IRF1 IRF7 IRF8 ISCA1 ISLR ISM1 ITGA1 ITGA11 ITGA4 ITGA8 ITGB2 ITGB6 ITIH2 ITPKA ITPKB ITPR1 JAG1 JAM2 JAM3 JCAD JCHAIN JPH3 JUP KANK4 KCNAB1 KCNJ15 KCNS3 KCTD15 KDR KHDRBS3 KIAA1210 KIAA1217 KIAA1549 KIF13A KIF1B KIF26A KIF7 KIT KITLG KLF13 KLF2 KLHL31 KMO KNG1 KYNU LAMA4 LAMA5 LAMB1 LAMC1 LAPTM4B LAPTM5 LARGE1 LBH LCAT LCP1 LCP2 LDB2 LDB3 LDLRAD3 LDLRAD4 LFNG LGALS3 LHX6 LIMCH1 LIMS2 LINGO1 LIPA LIPG LIPI LMNB2 LMOD2 LMOD3 LMTK1 LOX LOXL1 LOXL3 LPP LRP1 LRP6 LRRC31 LRRC32 LRRC8A LRRC8C LRRC8D LTBP2 LUZP1 LY6D LY75 LY96 LYRM7 MAGI1 MAL MAML2 MAML3 MAMLD1 MAN1C1 MAP1B MAP2K6 MAPDA MAPK8IP3 MAPKBP1 MARCKSL1 MARCO MASP2 MAT1A MATN4 MAVS MB MBIP MBOAT2 MCAM MCC MCF2L MCOLN2 MECR MEF2A MEF2D MEGF10 MEGF6 MEIS2 MEOX2 MEX3C MFAP2 MGP MGST1 MLKL MLLT1 MLLT6 MLX MMP11 MMP15 MMP28 MMP9 MMRN2 MOV10 MPHOSPH6 MRC2 MRPL34 MRPL41 MRPL50 MRPS34 MSN MTCL1 MTHFD2 MTMR12 MTMR2 MUC13 MXRA5 MYBPC1 MYCT1 MYD88 MYH10 MYH11 MYH7B MYL3 MYO10 MYO1B MYO1C MYO1F MYO9A MYOCD MYOM2 NAA20 NAMPT NANP NAV1 NBN NCF1 NCF4 NCKAP5 NCOR2 NDNF NDUFA6 NDUFV2 NEB NECTIN3 NEMP2 NEO1 NETO2 NEURL1B NFASC NFIL3 NFKBIA NFKBIE NHERF1 NIBAN1 NID1 NID2 NKAIN4 NKD1 NLRC3 NMI NOTCH1 NOTCH2 NOX4 NPPA NR4A3 NRARP NRIP3 NRK NRP1 NRP2 NRROS NRXN1 NSMF NT5C3A NT5C3B NTN4 NUGGC OARD1 OAZ1 OGFR OLFML2B OSBPL6 OTUD1 P2RX7 PAG1 PALD1 PALM2AKAP2 PAMR1 PARD3 PARVB PARVG PATL2 PATZ1 PCDH1 PCDH12 PCDH18 PCDH19 PCSK2 PDCD10 PDCD1LG2 PDCD6 PDE1A PDE1C PDE3A PDE4B PDE5A PDGFB PDGFD PDGFRA PDGFRB PDS5B PDZRN3 PEAK1 PFDN4 PGBD5 PGM1 PHACTR4 PHEX PHF11 PHLDB1 PICALM PIGA PIK3R5 PIM3 PIN4 PITPNM2 PKD1 PKN3 PLA1A PLA2G15 PLAC8 PLCB1 PLCG1 PLCG2 PLEK PLEKHA1 PLEKHA5 PLEKHG1 PLEKHH2 PLIN1 PLOD1 PLXNA1 PLXNB1 PLXNC1 PLXND1 PMEPA1 PODXL POLK POLR2D POMP POPDC1 POSTN PPDPF PPM1F PPP1R17 PPP1R9A PPP2R2B PPP2R3A PRDX1 PRELP PREX2 PRICKLE1 PRKAR1B PRKAR2B PRKCE PRKG1 PROKR2 PROZ PRR5 PRRG1 PRXL2C PSPH PSTPIP2 PTCHD1 PTDSS2 PTGR1 PTN PTP4A3 PTPN6 PTPRB PTPRC PTPRG PTPRM PTPRS PTPRU PWWP2B PXDN PXK RAB20 RAB30 RAB32 RAI14 RALGDS RAPGEF6 RAPH1 RASAL2 RASGRP3 RASSF2 RASSF5 RASSF8 RBM41 RBP4 RCN1 REPS2 RFESD RFLNB RFT1 RFTN2 RGCC RGL1 RGS1 RGS12 RGS4 RGS5 RHOBTB1 RHOJ RIMKLB RIMS1 RNF144A RNF150 RNF152 RNF207 ROBO4 ROCK2 ROPN1L ROR2 ROS1 RP9 RPH3AL RPL11 RPL12 RPL22 RPL22L1 RPL23 RPL23A RPL27 RPL27A RPL29 RPL31 RPL32 RPL34 RPL35 RPL37 RPL37A RPL38 RPLP2 RPS14 RPS15A RPS17 RPS20 RPS23 RPS24 RPS25 RPS27A RPS28 RPS29 RPS7 RSAD2 RTN4R RTN4RL1 RUSC2 S1PR1 SACK1B SAMD11 SAMD4A SAMHD1 SAMSN1 SARAF SASH1 SAT1 SCAMP4 SCARA3 SCARF1 SCEL SCIN SDC3 SDK1 SEC61G SELP SEMA3F SEMA6D SERINC5 SERPINB5 SERPINC1 SERPINF2 SERPINH1 SERPINI1 SERTAD2 SESN3 SFMBT1 SFMBT2 SGCB SGCE SGCG SH2D3C SH3BP4 SH3GL1 SH3PXD2A SIPA1L1 SIRPA SKI SLBP SLC16A2 SLC25A38 SLC25A4 SLC26A2 SLC2A3 SLC30A10 SLC38A4 SLC39A8 SLC43A3 SLC46A2 SLC4A11 SLC9A1 SLCO2B1 SLCO3A1 SLCO4C1 SLIT1 SLIT2 SLIT3 SLN SMIM20 SMO SMS SMTNL2 SMYD1 SNAI1 SNAI2 SNED1 SNRK SNX10 SOCS1 SOCS3 SOD1 SORBS1 SOX13 SOX7 SPARC SPEF2 SPI1 SPP2 SPRED2 SPRY3 SPRY4 SRL SSH1 SSR3 SSTR1 ST8SIA1 STAC STARD9 STEAP3 STEAP4 STOM SULT1C4 SVEP1 SVIL SYK SYNE1 SYNPO2L SYTL3 SYTL4 TACC1 TAGAP TANC2 TAP1 TAP2 TAT TBX4 TBX5 TCF7 TDRP TEAD4 TEK TENM4 TET2 TET3 TF TFEC TFPI TFRC TGFB3 TGFBR2 TGM4 THSD1 TIMP4 TLR3 TLR4 TLR7 TMEM100 TMEM123 TMEM167A TMEM204 TMEM45A TMEM47 TMEM68 TMPRSS6 TNC TNFRSF4 TNIP3 TNNC1 TNNC2 TNNT3 TNRC18 TNS1 TOM1L1 TOP2A TPCN1 TPD52L1 TRABD2B TRAM2 TRANK1 TREM2 TRIL TRIM25 TRPA1 TRPC6 TRPM5 TSC22D3 TSHZ1 TSPAN1 TSPAN18 TSPAN32 TSPAN4 TSPAN6 TTC28 TTYH3 TUT4 TXNL1 TYRO3 UACA UBA52 UBXN11 ULK2 UNC13C UNC5B UPB1 UPP2 USP13 USP18 USP53 USP54 UXS1 VASH2 VAT1L VAV3 VCAM1 VCAN VTN VWA8 WDR86 WNK2 WSCD1 WSCD2 XDH ZBBX ZBTB16 ZBTB37 ZBTB47 ZC3H12D ZCCHC14 ZCCHC24 ZDHHC8 ZFPM2 ZFYVE9 ZNF366 ZNF423 ZNF521 ZNF618 ZNRF1 ZSWIM5
